Paper: PMC4109777
Gene lists read by software from the paper's tables and supplementary files (Rummagene). Names were converted to human gene symbols, whatever the organism studied; row order is not kept.

Column: 1471-2350-15-80-S3.xlsx-edge-annotation-Unnamed_1
Caption: edges. The significant hub proteins containing PTBP2 (polypyrimidine tract binding protein 2, Degree = **3**)  Additional file 3The annotation of the edges connecting the top 10 up-regulated and down-regulated DEGs directly or indirectly  Click here for file
Genes (8): COLEC12 ELAVL1 FBXO6 LIMS2 PLPP3 PTBP2 RGS4 UBC

Column: 1471-2350-15-80-S3.xlsx-edge-annotation-Unnamed_2
Genes (14): APP CPE CPVL ELAVL1 FXYD6 GAS6 HEY1 NPR3 PLPP3 PPT1 PTBP2 RDH5 RIN2 RPF1

Column: 1471-2350-15-80-S2.xlsx-Up-regulated_genes-SYMBOL
Caption: that gene, to the Entrez gene ID. The expression value was logarithmically transformed (base **2**)  Additional file 2A list of all DEGs in our meta-analysis  Click here for file
Genes (467): A2M ACKR3 ACP5 ACTR3 ADGRF5 AGPAT5 AIF1 ALG5 ALKBH5 ALOX5AP ALPL ANGPT2 ANKRD33 ANKRD46 APCDD1 APOC1 APOE APP ARGLU1 ARHGDIB ARL5A ARMC1 ASPM ASPN ATP1B1 ATP1B3 ATP5PB ATP6V1G1 AURKAIP1 AURKB B2M BAMBI BMI1 BMP2 BOP1 BST2 BTAF1 BTBD1 BUB1 BUB1B C12orf57 C1QA C1QB C1QC C1orf162 CA2 CA3 CALM2 CAPZA1 CCDC90B CCL8 CCNB2 CCT3 CCT6A CD14 CD163 CD36 CD55 CD68 CD74 CDC20 CDCA5 CDH15 CDH5 CDK1 CDK4 CEBPZ CENPF CENPU CGNL1 CHD1 CHN2 CHST13 CHST6 CHSY1 CKB CKS1B CKS2 CLEC11A CLEC4A CMPK1 CNDP2 CNIH1 COCH COL10A1 COL11A1 COL15A1 COL22A1 COL24A1 COL2A1 COL3A1 COL5A2 COLEC12 COPS3 COX6C COX7B COXFA4 CPE CPVL CSF1R CSRP2 CTHRC1 CTSC CTSH CTSK CXADR CXCL10 CXCL14 CXCR4 CYYR1 DCP2 DENND2A DHX15 DIPK2A DLX3 DLX5 DNMT1 DPT DTL DUSP19 EDNRA EEF1A2 EFNA1 EGFL6 EIF3H EMC2 EMC7 ENY2 EPB41L3 EPYC ERGIC2 F13A1 FAT1 FCER1G FCGR2A FGD3 FGFR3 FKTN FOLR2 FRG1 FXYD6 GAR1 GDI2 GGH GHR GIMAP4 GIMAP8 GJA1 GJB2 GMFG GMNN GOLPH3 GPC4 GPNMB GPSM2 GPX7 GUCY1A1 GUSB GYG2 GZMA H1-2 H2AZ1 H2BC12 HACD2 HAT1 HAVCR2 HBB HCLS1 HDAC2 HERC5 HES4 HEY1 HEY2 HEYL HLA-DMA HLA-DMB HLA-DPA1 HLA-DQA1 HLA-DRA HLA-DRB1 HMGB2 HMGN1 HNRNPA2B1 HNRNPH2 HNRNPK HNRNPR HOMER2 HPF1 HPRT1 HS3ST3A1 HSD17B7 HSP90AB1 HSPA1A HSPA6 IBSP IFI16 IFI27 IFI30 IFI44 IFI44L IFIT2 IFT25 IGF2BP3 IGSF3 IGSF6 IL18 ILF2 INTS8 ISG15 ITM2A KDM3A KERA KHDC4 KHDRBS1 KIF20A KIF2C KLHL2 KPNA2 LAIR1 LAMTOR5 LAPTM4B LAPTM5 LCP1 LDHB LEF1 LHX2 LMOD3 LPL LRP4 LRRC15 LRRC17 LRRN1 LRRN3 LSM1 LUC7L3 LUM LY86 LYSMD2 LYZ MAD2L1 MAD2L2 MAFB MAGEA6 MAMDC2 MARCKSL1 MATN2 MCM3 MCM4 MCM6 MCTS1 MEF2C MERTK MGAT4A MGP MICU2 MLLT11 MMP11 MMP13 MMP9 MRPL13 MRPL14 MRPL51 MRPS21 MRPS28 MS4A4A MS4A6A MSH6 MSX1 MTDH MTERF3 MTF2 MTREX MX1 MXRA5 NACA NARS1 NDC80 NDNF NDUFB10 NES NETO2 NKD2 NOL11 NPNT NPTN NPTX2 NTAQ1 NUCB2 NUDT14 NUSAP1 OAF OLA1 OLFML2B OMD OPN3 ORC6 OSBPL8 OSER1 PANX3 PAPOLA PBK PCDH17 PCLAF PCNA PCOLCE2 PDGFC PDGFD PDGFRL PECAM1 PLA2G7 PLEKHA5 PLS3 PLVAP PNN PPEF1 PPFIBP2 PPP1CC PPP2R3C PPT1 PRAME PRC1 PRELID3B PRKDC PRKRA PRPSAP2 PRSS35 PSMA4 PSMA6 PSMC5 PSMD14 PTBP2 PTGES3 PTH1R PTMA PTN PTPRD PTPRZ1 PTTG1 RAB31 RAD51AP1 RASGRP3 RASL11B RB1CC1 RBBP7 RBIS RBM39 RBX1 RCC2 RCOR2 RDH11 REEP1 RERG REV1 RFC4 RGCC RGS2 RHBDL2 RHPN2 RIN2 RNASE6 ROR2 RPA2 RPF1 RPL23 RPL27A RPL35 RPL7 RPLP1 RPN2 RPS18 RPS27 RPS28 RPS3A RRAGD RSL24D1 RTRAF S100A4 SAP30 SATB2 SCIN SDCBP SELENOP SEMA4D SH3GLB1 SHTN1 SINHCAF SIPA1L2 SLC7A7 SLCO2B1 SMNDC1 SMOC2 SNCAIP SNRPA1 SNRPB2 SNRPF SNRPG SNX10 SNX4 SOX18 SP7 SPARCL1 SPP1 SREK1 STAB1 STIL STK26 STK3 SUCO SUMO2 TCEA3 TEX30 TGFB3 TM9SF2 TMEM101 TMEM119 TMEM135 TMEM267 TMEM51 TMEM97 TMSB15A TMTC2 TMX1 TNFRSF21 TNFSF10 TOP2A TOPBP1 TPST1 TPX2 TRA2B TRPS1 TSLIG3A TSPAN3 TSPAN33 TSPAN9 TTK TUBA1A TXNDC12 TXNDC9 TYMS TYROBP UAP1 UBE2C UBE2E1 UBE2V2 UBE4A UBQLN2 UPF3B UQCRH USP1 UTP11 VASH1 VPS26A VSIG4 VWF WDR72 WLS WWP1 XPO1 XRCC6 YES1 YRDC ZEB2 ZFP36L1 ZNF223 ZNF486 ZNHIT6 ZZZ3

Column: 1471-2350-15-80-S2.xlsx-Down-regulated_genes-SYMBOL
Caption: that gene, to the Entrez gene ID. The expression value was logarithmically transformed (base **2**)  Additional file 2A list of all DEGs in our meta-analysis  Click here for file
Genes (503): A4GALT ABCA8 ABCC3 ABI3BP ACAA1 ACADVL ACO1 ACOX2 ACTA2 ADAMTS1 ADAMTS7 ADCY4 ADD1 ADI1 ADM ADM2 AEN AFF4 AHSP AK3 AKR1C3 ALCAM ALDH1A3 ALDH1L2 ALDH4A1 ANG ANGPTL4 ANKRD2 ANO10 ANPEP ANXA11 AOC1 AOX1 APBB1IP APOD AQP1 ARHGAP1 ARID5B ARNT2 ARSJ ASIC4 ASNS ASS1 ATG13 ATOH8 ATOSB ATP2B4 AVPI1 AXL BAG3 BCL2L1 BDKRB1 BLTP2 BMERB1 BNC2 BNIP3L BST1 BTBD2 BTG2 C1R C1RL C1S C1orf198 CA1 CA12 CAMKK2 CAMP CAP2 CAPN1 CAPNS1 CAT CAV1 CAV2 CAVIN1 CAVIN3 CCAR2 CCDC85B CCN1 CCN2 CCN5 CCND1 CD151 CD248 CD44 CD59 CDA CDC42EP2 CDC42EP3 CDC42EP5 CDH13 CDHR5 CDKN1A CEBPD CEMIP CES2 CFB CHI3L1 CHMP1B CHP1 CHPT1 CHST3 CILP CITED2 CLCF1 CLDN11 CLEC3B CNN1 CNN2 CNOT12 CNTNAP1 COL12A1 COL4A2 COL8A1 COMP COMT COTL1 COX7A1 CPA4 CPT1C CRAT CRIM1 CRIP2 CRISPLD2 CRLF1 CRYAB CSRP1 CTTN CXCL12 CXXC5 CYBRD1 CYP1B1 DAB2 DAG1 DCAF11 DCBLD2 DDAH1 DDAH2 DECR2 DEPP1 DHRS1 DHRS3 DKK1 DMTN DNALI1 DOCK5 DUSP14 EBF3 ECHDC2 EFEMP1 EFEMP2 EGR1 EHD1 ELANE ELN EMP1 ENC1 ENG EPAS1 EPHX1 ERCC2 ESD ESYT1 EXT1 FADS3 FAP FBLN1 FBLN5 FBN1 FBXO30 FDXR FEZ1 FGF5 FGFRL1 FHL1 FHL2 FIG4 FLNC FLOT2 FMN2 FN1 FNBP1 FOSB FOSL1 FOXC2 FOXD1 FOXO4 FRMD8 FST FSTL1 FSTL3 FYCO1 G0S2 G6PD GADD45A GADD45B GALNT5 GAMT GAS1 GAS6 GCLM GCNT1 GDF15 GDF5 GFPT2 GGT5 GLIPR1 GLRX GLS GMPR GNG12 GNPNAT1 GPAM GPR176 GRAMD2B GREM1 GREM2 GSTO2 HACD1 HAGH HAS1 HERC4 HERPUD1 HLA-E HOXC8 HP HPD HSPB2 HSPB6 HTRA1 IER3 IGFBP2 IGFBP3 IGFBP4 IGFBP6 IGFBP7 IL17RA IL6 IMPA2 IRS2 IRX3 ISLR ITGA11 ITGA3 ITGA5 ITGBL1 ITPR3 KAT2B KCNK2 KCNK6 KCTD10 KCTD20 KDM5D KLF1 KLF6 KLF9 KRT14 KRT16 KRT19 KRT34 KRT7 LAMB2 LAMC1 LARP4B LATS2 LAYN LCN2 LDAF1 LDB2 LDLR LEP LEPR LHFPL6 LHPP LIF LIMA1 LIMS2 LMCD1 LMOD1 LOX LOXL3 LPAR1 LRP1 LRP10 LRRC8D LTBP2 MAMLD1 MAP1A MAPK3 MFAP4 MFAP5 MFGE8 MGLL MGST1 MLPH MORC4 MOXD1 MSRB1 MSRB3 MST1 MT2A MTHFD1L MVP MYADM MYH9 MYL5 MYL9 MYO1C NAGPA NAV1 NCOA7 NDN NDST1 NEK6 NEXN NFIC NFIX NIPAL2 NIPAL3 NME4 NNMT NPR3 NQO1 NR1H2 NRBP2 NT5E NUDT18 OPTN OSGIN1 OSMR P3H2 PAFAH1B1 PALM PAMR1 PAPPA PAPSS2 PARVA PAWR PBLD PCK1 PCYOX1 PDE7B PDGFRA PDGFRB PDLIM7 PENK PGM1 PHACTR2 PHF11 PHLDA3 PIGB PIGQ PIM1 PITRM1 PLAT PLIN1 PLPP1 PLPP3 PLSCR4 PNP PNPLA2 PNPLA6 PODN POLD4 POLR2L PPDPF PPP1R14A PPP1R15A PPP1R3C PPP3CB PPP3CC PRKD1 PRR14 PRRX2 PRSS23 PSAT1 PTGES PTGIS PTPRM PTX3 PYGB RAB11FIP5 RAB3B RABGAP1 RBP4 RDH5 RECK RGS4 RHBDF1 RHOG RNF123 ROR1 RPL10 RPS6KA2 RRAS RRAS2 RUSC2 S100A16 SCRG1 SCRN1 SCUBE3 SDC4 SEL1L3 SELENOM SEMA7A SERAC1 SERPINA3 SERPINB2 SERPINE1 SERPING1 SERTAD1 SH2D4A SH3BGRL3 SH3BP4 SHISAL1 SIDT2 SIPA1L1 SIRPA SIX1 SLC14A1 SLC17A5 SLC1A1 SLC25A37 SLC25A4 SLC2A3 SLC38A5 SLC44A2 SLC47A1 SLC4A1 SLC6A9 SLC7A5 SLC9D1 SMPD1 SNX19 SORCS2 SORT1 SPATA18 SPINT2 SPTAN1 SPTBN1 SQOR SQSTM1 SRGN SRXN1 STAT1 STAT4 STC2 STOM STXBP5 SULF1 SUMF1 TAF15 TAGLN TBC1D2 TCEAL3 TES TFPI TGFB1I1 TGFBR3 TGM2 THBS1 THBS2 THY1 TLN1 TM4SF1 TMEM43 TMEM47 TNFAIP1 TNFAIP3 TNFRSF10D TNFRSF11B TNFRSF12A TNS1 TPD52L1 TPM2 TPM4 TRIB3 TRIM22 TST TTC38 TUBB3 TXNIP TXNRD1 UBA7 UBAP1 UBXN6 UGCG UROS VAMP5 VAT1 VEGFC VGLL3 VPS39 VTN WARS1 WASF3 WDR1 WNT5A WNT5B ZDHHC3 ZDHHC7 ZFP36 ZHX3 ZYX
